Source: Rummagene, which extracts columns of genes from supplementary tables. Genes are given as human symbols even where the study used another organism, and not in the table's order.

Genes (486): WDR4, AIFM1, MRPL52, RTRAF, HMBS, NEIL2, ECH1, TARBP2, RPL36, QPCTL, GEMIN7, POLR2G, OXA1L, SLC43A1, ATP6V0E2, CCDC167, EIF3D, AFMID, HSD17B8, CD320, RAB34, TOMM34, HSD17B10, GPATCH4, KDELR1, ZNF296, CHLSN, RPL27, PAAF1, TMEM18, MT1F, IFI27L1, ASPSCR1, VPREB3, CD70, SSBP4, EIF3H, RPL8, UBE2O, NENF, MRPL11, SNRPC, MRPL57, PRADC1, MRTO4, BNIP1, FBXO44, TSR2, TMEM134, XRCC3, CHRNB1, ANP32B, RPS27A, MRM3, NFATC1, GEMIN6, RPL19, DUS3L, FARSA, MRPL34, IL12RB1, THAP4, IFI27L2, RP9, FEN1, UFC1, UROS, RPL38, RPL7A, LSM2, CKS1B, CCDC106, GPR146, LIMK1, GATB, CHCHD6, NDUFAB1, KIF22, NDUFA8, MYL9, GAMT, MRPL23, RPF2, MLH1, FUOM, GFER, RPS29, ZSWIM7, EXOSC7, JAGN1, AURKB, TUBB, NDUFS3, ZNF653, PPP1R3G, COX5A, SMIM7, PYM1, LSS, THAP7, PDE6B, XTBD1, MRPS11, RPL29, SLC25A39, PAFAH1B3, DDX19B, ALKBH5, ERI3, PRDX4, SDHAF1, TMEM9, ANTKMT, EMG1, APBB1, RBM38, UQCC4, MGMT, KDM4C, CBLN3, CTSW, GNGT2, MRPL51, DNAJC30, RGS16, RPS7, RPLP1, PDCD5, SLC25A1, OST4, PMVK, P2RY11, ATP5MC2, ADA, MCM5, HIGD2A, ADISSP, MRPS5, PTTG1, SNRPD1, RPL37A, PLEKHJ1, RPS24, G6PC3, NOP56, EXOSC5, FXYD5, PES1, CCHCR1, POLDIP2, RPS5, FLYWCH2, SEPTIN1, VPS72, TESC, MPV17L2, TMEM223, TEX264, HDHD5, RPUSD3, NUDT1, SLC25A6, RPS15A, RPL35A, ITPA, PHB2, RAN, C1orf50, TK1, NUDT14, DMAC1, DCPS, NAXD, MRPL12, LHPP, CENPM, PRKAR1B, DGCR6L, ST3GAL3, NME1, MZT2A, MRPL48, VMA22, TMEM141, PTRHD1, NDUFA12, ZRSR2, ZNF593, UXT, RPS14, NDUFS5, POMC, DDX10, ERP29, PDE6G, IMPDH2, SNRNP40, C12orf57, RPS25, RNASEH2A, NDUFAF8, MRPS7, SRRD, VDAC1, RPS16, SH2D2A, SSR4, GTF2H5, ZNF688, TIMM23, NDUFB9, PHF19, WDR18, PPAN, FAF1, CDCA4, ASPHD2, NAB2, GRHPR, NDUFB2, BOLA1, COMMD1, TNFSF9, POP5, TMEM161A, ID3, GLOD4, EMC8, MRC2, CYB561A3, NABP2, STOML2, METTL1, ALG3, CENPX, RPL18A, MRPS12, KAT2A, CDK5, DTYMK, NLE1, SAE1, ETHE1, COA8, CD52, ATP5PO, ABHD14A, CDPF1, YBEY, NUBP1, RPLP2, SCARB1, DHRS4, HLA-DQB2, EEFSEC, ROMO1, HADHA, ZNF581, DRG1, CCDC85B, HLA-DRB1, ECSIT, DOHH, SNRPF, INKA1, RPL23, HCFC1R1, NR2C2AP, ERGIC3, LMNB2, TRAPPC6A, H2AX, EMC9, PTPMT1, UQCRH, PA2G4, RPS21, CLPB, CHAF1A, TMEM101, RNF187, TAMM41, MDH2, KIFC1, SPATA20, FAM50B, NSA2, NAXE, NCKIPSD, MRM1, SNAPC2, MAD1L1, GTF3A, BANF1, MRPL10, RPS15, CD74, UQCRHL, ATP5MC3, RPL28, MPV17, TLCD3A, SLC39A3, TMEM219, MRPL14, COPZ1, WDR81, RPS13, HINT2, RRS1, EIF1AD, TMEM256, SAC3D1, PTRH1, PIF1, TSPAN33, APRT, ELP6, AKR1B1, VEGFB, RGCC, COPRS, DHRS4L2, SLC27A5, RPL30, HLA-DQA1, DPCD, SLC25A5, PCGF1, EXOSC1, MICOS13, GYS1, NACA, GADD45GIP1, RPL26, RPS17, HIRIP3, ETFB, SMG9, UQCC3, HSCB, RRP9, RPUSD2, RPS19, PPIH, POLE4, CHCHD10, NDUFAF3, MUTYH, ECHS1, RAB33A, RPS6, TIMM13, RNF5, RPS3, SAAL1, UQCC5, CCDC22, DLL1, NOPCHAP1, TMEM42, MLST8, RUVBL2, TMEM160, INTS5, RPL18, CNPY2, URM1, ELK1, SEPTIN9, MRPL22, CUTA, UTP14A, MRPL24, CFAP68, LIMS2, PDCD2L, ATRAID, UAP1L1, ABI3, SURF2, NAALADL1, ECE2, TOMM22, CA11, RPL24, TOMM7, TYSND1, TBCB, PPP1R14B, XRCC6, RPL34, PFDN6, POLR2I, MRPS2, RPS11, MTCH2, MPG, RPL27A, RPL37, ATP5MC1, RANBP1, POLR3K, ZNF691, RPS28, FBL, NDUFB11, LSM7, ZC3HC1, PARK7, COMMD9, PRR5, NPM3, NUCLEOLIN, MRPL58, PKMYT1, EIF3G, SYNGR2, BABAM1, TRNAU1AP, CMTM7, RIOX1, IMP4, TRAPPC2L, RPL32, TNFRSF4, BOD1, TMEM138, PHPT1, UROD, ACAD9, MRPL41, ZDHHC24, NONO, THG1L, ZNHIT3, SERGEF, DPP7, SLC25A26, TRMT61A, NPM1, MRPL21, HIKESHI, RAD23A, MRPL36, SNRPD2, SCAMP3, MRPS34, DMAC2, AKR7A2, CXCR3, CCDC107, PLK1, HSD17B14, CDK4, MTLN, RPS3A, RNF113A, VGLL4, MMAB, SNRNP25, RPS2, CCNQ, GALT, PSMG3, DNPH1, MRPL4, IMP3, ENO2, BEX2, CCT4, NGDN, CAPG, COA3, NHP2, RPS18, YBX1, HINT1, PHB1, MRPL2, RPL35, WDR54, TRMT1, MRPS9, DYRK4, WDR70
Column: 41590_2019_347_MOESM3_ESM.xlsx-ENSG_IDs-m4_n

Genes (406): DYNC2H1, VASH2, C22orf23, MYO15A, FAM227A, NCALD, TBC1D19, IL20RA, MCF2L, SPAG8, AKAP14, TCF7L1, FAM229B, PPP1R36, CERKL, TEKT2, AGR3, DNAH2, CTXN1, MACROD1, ESPN, LPAR3, SAA2, CATSPERD, SYT17, TMEM237, TEKT1, FABP6, ARSD, ZC2HC1A, COL16A1, CFAP44, B9D1, CC2D2A, ADCY2, LRRC34, KDELR3, TMEM190, CFAP73, FANK1, CFAP100, RSPH4A, CROCC, MAGIX, C20orf96, IL17RE, DOC2A, KDR, LRRC43, CYP4B1, MAP1B, SHANK2, SIAE, MDH1B, MAPK15, DAW1, EXOC3L4, IFT22, TTC29, DNAH12, SPAG6, HHAT, NPTXR, C11orf16, TLCD1, ODAD4, SPATA18, KIF9, CCDC33, FZD3, CCDC17, NECTIN3, ZNF334, PTPRT, LRRC71, TMEM67, BEST4, TCEA3, MPP3, FN3K, FBXO36, IFT54, TUBA4B, LCA5, DNAI4, CFAP53, DNAAF8, CCDC187, NANOS1, MYCBPAP, CFAP20DC, DRC11, CES3, CLXN, PROM1, NEK11, PEX7, ODAD1, STMND1, CIMAP3, FHAD1, CFAP43, CFAP96, TTLL9, GLB1L2, PDE8B, FAM161A, AGBL2, HOATZ, CHP2, SPA17, CAPS2, CABCOCO1, IQCH, HYDIN, USP2, CROCC2, C1orf198, CFAP276, WDR90, PIH1D2, ZNF205, LRRC73, CIBAR2, CCDC60, VSTM2L, PIERCE1, CFAP251, SNX7, SLC25A10, RSPH1, CFB, NBEA, MORN4, CFAP74, RET, CFAP210, CFAP57, KLHDC9, AK8, DNAAF3, ZBTB8A, CFAP52, CFAP126, WWOX, HSPA4L, LARP6, ZNF629, DYNLRB2, MS4A8, JHY, WDR93, ADSS1, AKAP6, CFAP161, CCDC180, HMCN2, IFT38, NWD1, TMEM220, CDC20B, CAVIN3, IQUB, GSTA1, ARHGEF38, MUC13, DRC3, DNALI1, DNAJC12, CIMIP1, NEK10, SPATA6L, CFAP77, IFT70A, LRRC74B, TSNAXIP1, CES4A, STXBP6, CRACD, DNAH9, KIF19, DNAI3, PLPPR3, CFAP107, SAMD15, MLF1, EML1, CFAP299, DIXDC1, SPAG17, RPGRIP1L, FNDC11, ZC2HC1C, LRGUK, TLR3, BBOF1, ANKDD1B, GRAMD2A, TRMT9B, DZIP1L, ARVCF, TP73, UGGT2, SLC27A2, STX19, CCDC74A, CFAP263, ODAD2, ZDHHC1, CCNO, SPEF2, LRRC46, ODAD3, HLF, FAXDC2, NPHP1, ECT2L, ANKRD18A, FOXJ1, TCTN2, C22orf15, PPIL6, ZNF704, OXTR, GPC4, CCDC81, SLC13A3, SLC16A11, MAP9, C4BPB, ECRG4, EFCAB6, DLEC1, UBXN10, IGSF10, LAMA3, SAA1, C2CD4A, DNAH10, MST1R, NEK5, MNS1, PFN2, TPPP3, MAP6, WDR31, DYDC2, C1orf87, BBS5, ADGRV1, EXD2, CFAP300, ANKFN1, DRC5, IFTAP, CFAP157, VWA3A, ENPP5, CCDC74B, C21orf58, ZNF471, ZDHHC11B, NCMAP, CHD9NB, CPLANE2, IGFBP5, ZMYND10, SDK1, SLC22A16, C6orf118, VWA3B, CFAP46, NME5, WDR38, CFAP65, TRIM31, CCDC78, MEST, CFAP91, CHAD, SRD5A2, SPMIP6, RTKN, COL4A5, ZDHHC11, SRCIN1, STOX1, DNER, CCDC40, DNAH6, ZNF462, ADGB, CIMIP2B, LDLRAD1, LRRC23, CLDN3, IQANK1, TTC28, ADGRA3, AK7, NUDT12, SYT5, DNAH11, MORN5, ANKK1, SAXO2, IL33, ENKUR, STOML3, MORN2, SPEF1, CFAP95, GNA14, CD164L2, ARMH4, NHLRC4, DNAI7, CACNB3, DTHD1, WDR49, CRLF1, ENPP1, CFAP61, MAP3K19, DRC10, PLCB4, HS3ST6, STK33, OMG, PRR29, CHST6, LRRC10B, ZBBX, TTC16, TNNC1, DRC2, C10orf95, ARHGAP39, CFAP144, PRICKLE2, IGFBP2, ARMC3, PLEK2, DNAI2, DNAH3, AMOT, RABL2B, SYNE4, PSD, RABL2A, MATCAP2, CES1, ZMYND12, TTLL10, PACRG, IFT172, ZNF618, NFIA, CLBA1, PLCH1, CAPSL, TEX26, GAS2L2, INTU, RORC, KCTD1, EPHX2, CLDN10, KLHDC7A, SNTN, CDHR3, DNAJB13, CFAP69, CFAP221, FAM216B, IL17RD, TMEM98, SPOCD1, DNAH5, ZNF474, FAM81B, DCDC2B, CAPS, ITGA3, C7orf57, CDHR4, TEKT4, LCA5L, ERICH3, CFAP90, DNAH7, NGEF, TTLL7, PRPF40B, GCNT4, MAPK8IP1, KRTCAP3, DNAI1, PALMD, PZP, MARCHF10, RIBC2, LRRIQ1, FAM149A, DRC9, RIBC1
Column: 41590_2019_347_MOESM3_ESM.xlsx-ENSG_IDs-m5_n

Genes (390): RPS6KB1, STIM2, RBM12, ZNF273, CAPRIN1, PBRM1, SLC30A9, ZBED5, LMBR1, GABPA, G2E3, TENT2, MIS18BP1, ARL6IP1, SATB1, SMC3, TXNDC9, JKAMP, MED14, EOGT, EPS15, GOLT1B, RANBP6, PTBP2, CGRRF1, DR1, CNOT7, TAF2, TMEM184C, TNPO1, ACBD3, PRDX3, ALG6, MINDY3, LRRC57, MFF, SMAD4, KIF5B, PHC3, TRAPPC13, SGMS1, SANBR, MFN1, HSPA14, FBXO9, EIF1AX, MFSD8, PPP2CB, LSM12, TIPARP, RBM26, PRKCI, NAPG, TRAPPC6B, RBM12B, SEMA3C, SLC30A6, CBFB, USP1, ARL6IP5, ERCC6L2, DHX29, FAM76B, PEX1, ANKRA2, CEP44, COG3, FBXO8, FBXL3, DLD, DESI2, PRELID3B, RAB6A, TMEM87A, TTC14, DIPK2A, AGGF1, COPB1, ADSS2, SLC9A6, HSD17B12, DENND6A, PRRG4, PPP3CB, ZRANB2, ZNF189, SLC35F5, PDCD6IP, SLC16A7, PPP2R5E, BTBD7, RAB11FIP2, TMEM65, IPO8, SRP9, WDR44, ATP11C, SCOC, TRA2B, MATR3, SEPSECS, ZMAT3, TWF1, ATAD2B, DCAF6, CEP97, SCFD1, MAP3K7, TM9SF2, SLC30A7, TTC33, SLTM, THAP12, SEC63, NEDD1, PSMD12, TRAPPC11, FAM149B1, C2orf69, CASP8AP2, DCPH1, SREK1, BIRC6, PRKAR2A, UFM1, ECT2, RMI1, CCP110, NMD3, TRIM37, MED23, SCAMP1, NIPA2, ZMPSTE24, CD47, CAPN7, REEP3, CEP120, FBXW2, PRP4K, ANKRD50, FPGT, MTF2, PGRMC2, REST, VAMP7, TMEM168, MRE11, SASS6, ATP2C1, ETNK1, PAXBP1, RCOR3, SIKE1, FBXO28, DHX15, NCK1, CPEB3, REV1, UBL3, TVP23B, MAPK8, HOOK3, GPN3, SECISBP2L, CDK13, ASB7, IMPA1, ARID2, SLC30A5, GALNT3, GSKIP, CPNE3, ITFG1, SRSF11, ARL5A, RMDN2, SC5D, ZNF180, USP16, CTDSPL2, UBE2K, AEBP2, GXYLT1, SOCS4, FBXL4, CSNK1G3, KPNA3, LYPLA1, ARK2N, YWHAG, SMURF2, UEVLD, STT3B, STAU2, CDC37L1, SLF2, C21orf91, ZBTB26, GLCCI1, ZNF615, SNX16, PUS7L, NXT2, ABCA5, TMED10, AP5M1, NPHP3, RARS2, BTAF1, TIAL1, SACM1L, RPRD1B, XPO1, TRIP11, KLHL9, ZNF518A, EXOC5, HPS3, FBXO3, OTUD6B, LINS1, ZBTB11, GOLPH3, STRN3, RNF19A, ANKRD28, U2SURP, ZNF655, VAMP4, MINDY2, EFCAB14, MCM9, ZNF264, VTA1, COPS2, TASOR2, LNPEP, NAA16, SLC25A46, ATL3, LNPK, TIA1, SERINC5, SLC39A9, DNAJB14, PUM1, TPRKB, ARPP19, ZNF770, ACBD5, ZNF800, CSNK1G1, OXR1, TMED2, TMOD3, SRSF10, EIF4G2, ABRAXAS1, UNC50, FAM199X, CNOT6, ANGEL2, TDG, ZFP91, HBS1L, C2CD5, FBXL17, CDC27, IFT80, DDX46, ODF2L, ZFR, SEC23A, USO1, CUL2, AASDHPPT, PITPNB, CDK17, GLS, FBXO30, ISCA1, ATAD1, BRCC3, SPCS3, TENT4B, TLK1, POLI, LMBRD2, BBX, SLC35B3, YTHDC2, VIRMA, CRYBG1, MBNL1, EDRF1, CTR9, SLK, FOXN2, GMFB, MED21, BAG4, GTF2E1, CPSF2, MED17, NDUFS1, PREPL, CDKN1B, CDC40, CEBPZOS, CHM, TMED7, RNF217, INSIG2, HEATR5A, RAB28, SLC25A40, C5orf24, ERO1B, PIK3C2A, ZNF644, HEATR3, RC3H2, FRS2, SLC39A6, PGGT1B, GOLGA5, COMMD2, PCNX4, ARMC8, ROCK2, VPS54, LUC7L2, RTCA, UBA3, DCAF10, SLC25A32, LYRM7, MAN2A1, HAUS3, YIPF5, ZNF616, ARL6IP6, TMEM170A, SMC4, USP33, RASA1, LCOR, TFAM, YME1L1, BAG5, CNOT6L, DHX36, EIF4E, SEC23IP, ZBTB6, MBD4, NEMF, WDR35, PIGK, ZDHHC2, CCNYL1, ZNF721, SLC38A2, POLR2B, TWSG1, PLEKHA3, FAM114A2, ACER3, SOS1, PHACTR2, ZCCHC8, LATS1, CHD9, PPP1CC, STRAP, STYX, RNGTT, TAPT1, DIS3, LIN7C, UHMK1, CENPQ, CPEB2, SRSF1, UCHL5, KLHDC2, TOPBP1, TRAM1, MTM1
Column: 41590_2019_347_MOESM3_ESM.xlsx-ENSG_IDs-m6_n

Genes (297): ST3GAL6, UBLCP1, CELF1, C6orf62, BTF3L4, KPNA4, ORC4, LYSMD3, KLHL5, RAB2A, LZIC, KIN, RAB11A, FXR1, SYNJ1, SELENOT, HIF1A, PTP4A2, DCTN4, CCSAP, BORCS7, SRP14, ITPRID2, DPM1, CNOT8, SKP1, ACSL4, ME2, BROX, DNAJB9, UBA6, OSBPL1A, PPP2CA, ATXN3, ETFRF1, FAM151B, TBPL1, TMEM165, TMED5, ZDHHC6, PLAGL1, ZC3H15, ARF4, CSGALNACT2, PCMT1, CNOT2, FGFR1OP2, ZNF100, EXOC1, TRMT1L, PAPOLG, NPTN, SNW1, RAB3GAP2, ACTR10, AP3S1, CALM2, UGP2, SH3BGRL, RBMS1, GNG5, SERP1, PRPF40A, CNEP1R1, KYAT3, MFSD1, GABPB1, VPS35, GGNBP2, PPP2R3C, CLDND1, C1D, SELENOF, RTN4, MIER1, MED4, POMP, RAMAC, RSBN1, TMEM41B, SMAP1, GPR160, PSMC6, SEC62, RNF2, ABI1, GPBP1L1, STMP1, GHITM, GTF2A1, PSMA1, SCAF11, SFT2D1, RNF146, CD58, UBE2V2, VPS29, RNF145, CORO1C, HGF, TM9SF3, ERI1, SNIP1, GINM1, EIF5, HNRNPA2B1, PSMD6, KRCC1, NKIRAS1, GCC2, SEC24B, UBQLN1, LYSET, TGFBR1, GGPS1, CLTC, AFG2B, ZNF281, PM20D2, N4BP2L2, CCDC82, CLK4, SDHD, CHIC2, MAN1A1, AVL9, MICU2, SUB1, ZNF254, TAF13, RAP1B, JAZF1, VBP1, SPART, TMF1, SUZ12, NSUN3, ELL2, DNAJA2, PCNX1, BCAS2, THAP9, C1orf52, RAB14, FNTA, CDK7, PDCD10, UBXN4, DERL2, OSGIN2, SUCO, RP2, SMU1, MAP3K13, ZNF430, ATP11B, BNIP2, RAD21, ATP6AP2, PCNP, GPCPD1, UBE2W, LIG4, OSTM1, MPC1, BIRC2, ZFAND6, ZBTB35, ATG12, UBE2E1, CRBN, TIPRL, PPP1CB, THAP6, ANP32E, MTMR6, INTS12, ENTPD4, TXNL1, ARL15, LEPROTL1, TMBIM4, USP7, DMXL2, NEDD4, VPS4B, PPP1R2, CDADC1, CCNI, ATG5, CDC5L, TCP1, CREM, MMGT1, MKKS, SLC35A5, SRP19, BLOC1S2, OCIAD1, TLE4, RBM7, C4orf46, SAMSN1, TBC1D23, FOXP1, VEZF1, KDM6A, RAPGEF6, KHDRBS1, TMEM167A, RBM27, CCDC47, ING3, INIP, SSR1, PIK3CB, CCNT2, ITCH, DPH3, CHD1, ATXN1, DNAJC3, CGGBP1, GNA13, NAB1, ZDHHC20, MED7, CYLD, TM2D3, TBL1XR1, PTS, SUMO2, LYRM1, AP1S2, EXOC6, SNRNP27, ZNF708, TAX1BP1, SEPTIN2, TMEM33, DYNLT3, THOC7, ZNF136, CHP1, IKZF5, SAR1A, RNF11, COMMD8, RCHY1, MCMBP, HEXB, TOR1AIP1, LAPTM4A, GPR65, STARD3NL, SLC16A6, AGFG1, CBX3, RAP2C, YAF2, RSRP1, SLC36A4, EPC1, STAM2, PAPOLA, SKIL, FCF1, LLPH, CRIPT, SNX14, HSPA13, HADHB, RAC1, CEBPZ, HIGD1A, CDC42SE2, YWHAZ, TSNAX, CWC22, GALC, VPS26A, PPIL4, ARRDC3, OSBPL9, CCNT1, MORF4L1, CEP170, PBX3, LOC102724200, DENR, ATF2, RNFT1, PLXDC2, GTF2H2C, RBM18, SCYL2, PTP4A1
Column: 41590_2019_347_MOESM3_ESM.xlsx-ENSG_IDs-m7_n

Genes (289): CREB3, HSD3B7, ALDH1A2, SLC25A33, GNPDA1, GPATCH3, ADGRB1, GRPEL1, TPRA1, SERPINE1, SPTBN1, BLVRB, HLA-F, STIP1, HMOX1, HES4, PHLDA2, GLMP, ZFYVE1, YWHAE, CXCL2, HPS1, LONRF3, PHC1, LAGE3, ST3GAL1, MGAT1, DNAJB1, IGHMBP2, GALNT11, FBXO42, SLC25A13, ANKRD33B, PABPN1, DDX41, ALAS1, H2BC21, C2orf42, GRN, C11orf96, GAPDH, OPA3, DUSP3, SNX8, ACSL5, SYS1, HK2, TIMM44, WHRN, PRG2, SERTAD1, HOMER3, FBXL14, OTOA, USP49, MAFG, HSPD1, DNAJC8, THAP8, SGK1, CLN8, FAM50A, LONP1, SPTBN4, LGALS3, VEGFA, PDPR, SPPL3, HNRNPL, NIPAL4, MIF, ORAI3, ITGA7, PSMA7, SPRING1, DTNB, ATP6V1H, TCEAL4, PLD1, M6PR, GMEB1, MFSD12, MCRIP2, AP1S3, SLCO4A1, EML2, NCR3LG1, PDXK, ADPGK, SLC25A27, MELTF, ENO1, BLOC1S3, NBPF19, CLCN6, HSPE1, SERPINH1, DVL2, SLC43A3, OXSM, GBA1, YEATS2, BFAR, BEX1, UBE2Q1, IFITM10, CCDC174, NGLY1, KLHDC8B, WDR45B, HILPDA, CA2, BAALC, CC2D1B, TRPM2, SMPD1, RHEB, DTNBP1, HM13, TRAPPC3, GPAT4, GNPTG, MRPL18, BNIP3, CD68, ANKRD37, PLPP3, USP36, HSD17B4, CCL3, FUNDC2, HSPA1A, NR1D1, ZSCAN21, CTSD, ARRDC2, CSTB, NRIP3, SPINK1, CDIP1, CLPTM1L, ABCF1, POMZP3, ATP6AP1, CTSA, ILRUN, BAG3, AGAP3, TSPAN14, ECD, CSF1, UBC, MVD, AHSA1, FKBP6, TKTL1, TRIB3, IP6K2, AKIRIN2, YARS1, DOT1L, LRPAP1, GADD45G, CCL3L3, RNF227, COMMD4, CHKA, WASHC2A, SLC26A11, CCDC93, NANS, GUSB, HMGA1, BHLHE40, SMPD2, RRP1, TICAM1, ACP6, ACVR1B, HEXA, CLK2, PINX1, HSP90AA1, FAM162A, RAD9A, HTRA3, MFSD2A, P4HB, GUK1, DDX39A, IER5, ANXA5, SLC4A9, POPDC2, HSPH1, TJAP1, ZNF622, CDK20, PLEKHM2, TOLLIP, ZFAND2A, ARL8A, RABGGTA, ZNF766, SLC3A2, CIART, TRMT2A, HCAR1, PGPEP1, TFDP1, LEP, MCOLN1, PSAP, STX1B, ODC1, PARP6, HNRNPM, PDE4DIP, PKM, DNAH17, HERPUD1, IRF2BP2, NEU1, CDKN1A, SPHK1, JUN, TBC1D2, SLC25A34, MLLT6, EIF5A, COA7, MT1X, PSMD8, KCNAB2, GARS1, SZRD1, PRXL2B, NFKBIE, SRSF2, RAB3IL1, SGF29, IL18BP, COXFA4L3, DHRS1, TPI1, TPP1, REPIN1, NSMCE2, BTN2A2, UQCRC2, CCL4, COMMD5, CD63, FFAR1, ADCY3, CFDP1, SREBF1, TSNARE1, HPD, FKBP4, C1orf122, WDR91, UBAP2, CLCN7, PLIN2, GSTO1, SLC61A1, SLC66A1, HSPA9, RNASEH2C, PER3, CACYBP, MGLL, MIMS1, RENBP, HSPA1B, PPP1R3E, NAGK, UFSP2, UBB, METTL23, CCDC154, HSP90AB1, IRAK1, ATP6V1F, CD83, COL4A2, MICU1, ESPL1
Column: 41590_2019_347_MOESM3_ESM.xlsx-ENSG_IDs-m8_n

Genes (273): SLC35H1, CTBP1, CUEDC2, TRIM28, PPM1G, SHARPIN, PPP2R1A, XRCC1, MYG1, SIRT6, TAPBPL, TADA3, ROGDI, POLR2E, MOSPD3, FAM174C, CCS, HAAO, STUB1, PMM1, EMC6, CYB561D2, METTL26, BBLN, CTU2, TCEA2, ATP5F1D, TMEM39B, ASMTL, GLI4, SCAND1, MAN1B1, MAF1, PRICKLE3, FAAP100, WDR83, ZDHHC12, DCXR, B3GALT4, LMF2, EDF1, REX1BD, UBE2I, FAAP20, MOB2, DNAJB2, TMEM222, CIAO2B, ALDH16A1, MAZ, ZNRD2, ATG4D, ZNF524, SELENOO, ACD, RAB11B, IRF3, TBC1D10A, MYPOP, INTS11, UQCRC1, VPS4A, PSMF1, DOK1, SCAMP2, SLC75A1, ERCC1, CORO1B, MAD2L2, CLPP, MIIP, NCOR2, HDAC10, CCDC124, RBM42, C19orf53, NDUFS6, SSNA1, ZNF574, CYC1, GFUS, AUP1, NDUFA11, SF3A2, NAT14, ILK, ACOT8, NDUFV1, PAXX, SUGP1, USE1, TWF2, ZFPL1, TRPT1, TMEM115, IDH3B, ARFGAP2, DHPS, EIF4EBP1, B3GNT9, AIP, DDRGK1, SLC2A4RG, NDUFA13, VPS28, ZNF513, SLC4A2, MAP1S, SART1, NT5C, UBXN6, SF3B5, ALG12, OCEL1, C1orf35, MAN2C1, MUL1, BORCS6, SLC38A10, CAPNS1, DPM3, CRTC1, SHC1, HDGFL2, SIGIRR, TFPT, ZNF787, PFKL, LOXL3, TMEM250, RPS19BP1, GLYCTK, ELOF1, SCAF1, LENG1, GET3, RNF122, FBXW5, PRPF31, MPST, SETDB1, MCRS1, PUF60, PRCC, ZNF672, CCDC71, FBXL12, INO80E, HYAL2, GPX1, RNF25, TRAF7, ARFGAP1, COPS6, MRPL54, ESS2, MRPL55, GNB1L, HEXD, TNK2, MPND, ADRM1, ANAPC11, GBGT1, MEA1, YJU2, FAM3A, TBL3, KLF16, PPP1CA, CYB5R3, RFNG, CDK9, SLC10A3, DUSP23, ALKBH7, LRSAM1, WDR13, FBRSL1, RNPEPL1, BAD, PTBP1, RPUSD1, NCKAP5L, NOC4L, NDUFS2, SIVA1, PKN1, TOR2A, CDK2AP2, DAXX, UBXN11, C19orf47, CCDC97, SASH3, GPR137, NOTCH4, DEAF1, GPR132, NUBP2, LMAN2, WRAP73, EPN1, ATF6B, NSUN5, TMED1, APH1A, CDC37, INTS15, NDUFB7, TMUB1, PIGT, INTS1, POLD4, TNFSF12, GPKOW, TPGS1, NICOL1, PRKCSH, ARFRP1, PQBP1, PRPF6, B4GALT3, PIGQ, SF3B4, TGFB1, RNPS1, NME3, B3GAT3, ELOVL1, PHYKPL, R3HCC1, CHMP6, SH3BP1, IDH3G, MAPK7, RIPK3, RNF126, ASL, SMARCD2, ZNF408, ZBTB45, PEX16, ABCF3, STK11, AP2S1, SNF8, SDF4, CCDC61, RFXANK, NUDT18, TRADD, RRP8, XAB2, MAP2K2, NDUFA3, BCL2L12, AGPAT2, RCE1, DYRK1B, DDX49, BCL7C, DNAJC4, GPANK1, NUDT22, ZNF628, PGLS, PSMB10, NDUFS7, NUDC, LYPLA2, ZNF865, ZNF414
Column: 41590_2019_347_MOESM3_ESM.xlsx-ENSG_IDs-m9_n

Genes (262): CENPA, SPC24, ZNF519, ZWINT, HNF1B, ABCA3, S100PBP, BRSK1, LRRIQ3, PCLAF, PPIL3, MANEAL, C1orf115, KIF18A, RAB3C, CCR6, ZNF883, TRO, CLNK, CCDC152, CCNA2, NBPF15, ZNF135, SLC25A12, IL22RA2, TROAP, PPAT, PALS2, ANKRD13B, GAREM2, TNR, CACNA1F, RWDD2B, CABP4, TYMS, COL19A1, ADAT2, KLK1, TICRR, KIF2C, RRM2, GATM, COCH, L1CAM, KIF4A, ADAMTS6, MKI67, PTGES3L, GNAZ, TMEM97, ADAMTS13, GINS2, STMN1, KNL1, NCR3, DPF3, HASPIN, HOXB4, ZNF594, ZNF404, KCNG1, SLAIN1, NPR2, CDKN3, MYH11, EXO1, KCNN3, WDR17, CDC45, CENPF, BCKDHB, BFSP2, GLDC, MOXD1, KIF11, SKA3, TMEM156, KCNK12, CYB5R5, CARNS1, HOXC4, PM20D1, TRIM46, PRIM1, ZBED2, JAKMIP1, LAX1, CALHM1, CDCA2, ZC4H2, XKR6, CENPH, HAUS1, TSEN2, ESCO2, CDT1, TET1, MMP11, GPR55, PNOC, NCAPG, ZNF749, SOBP, KIF15, KCNH8, ZNF572, PLK4, ACY3, DEPDC1B, FOXM1, ROR1, MMACHC, GINS1, TBC1D31, KIF14, SERPINA9, SPIN2B, CEP112, GTSE1, ZNF285, RNFT2, ZNF30, NAPSA, CHODL, TTK, ORC6, WDR76, GYPE, ABCA6, CFAP418, SMO, ZNF793, CDK1, IGLL5, RBL1, KCNQ5, FAM227B, CDC20, TNFRSF17, ASPM, FAHD2B, GPR25, DLGAP5, BIRC5, SNPH, FANCI, PKIA, WDHD1, CNR1, CDC25A, ZNF485, KIF18B, STARD9, SKA1, MYBPC2, PANK1, RIC3, JAM3, ABCD2, SSPN, RAD51, WDR3, UBE2QL1, GINS3, KIF20A, METAP1D, POU4F1, DOK7, HYLS1, ZNF667, STEAP1B, HMMR, SGO1, PPP1R9A, MCM10, CEP55, SCN3A, FSD1, IRAK1BP1, BTNL9, NUSAP1, ZNF287, CNN1, BUB1B, CENPP, NCAPH, ARHGEF39, DIAPH3, HOXB3, THNSL1, DNM3, MCM4, PDE7B, CRYZ, MARS2, NEK2, KIF26B, ARHGAP11A, UHRF1, MAPK12, CCNF, ZNF280B, CD248, ZNF257, DTL, CHEK1, IQGAP3, WNT3, NUF2, ZNF391, ZNF575, EML5, E2F1, ZXDA, PNMA3, ZFP37, TOP2A, ZRANB3, SYT1, KREMEN2, ZNF540, UBE2T, MELK, SGCA, C12orf75, MAD2L1, HHEX, ZBTB24, CENPE, B4GAT1, CDCA7, HSF5, TPX2, CDCA7L, ERCC6L, ZNF711, POLQ, SHCBP1, ZNF573, ANK2, TGFB1I1, TEDC2, GTSF1, ZNF771, USP51, SARS2, CCDC141, TMEM14A, CDCA5, HJURP, CDCA3, PI16, ITPR1, CRIP3, NLRP4, CDIN1, PDXP, TNFSF11, FAM177B, CENPK, GPR174, POLR1G
Column: 41590_2019_347_MOESM3_ESM.xlsx-ENSG_IDs-m10_n

Genes (260): ZNFX1, PARP14, DESI1, MAD2L1BP, ADPRS, APOC1, SLC49A3, PARP10, TXNL4B, MX1, RSAD2, PNPT1, CXCL9, IL27, UBE2S, MICA, PARP12, ETV6, NUCB1, GBP5, IFIT1B, IFIT5, DRAM1, GRIPAP1, GAL3ST4, TRIM22, EIF2AK2, SEPHS2, PANK2, UNC93B1, LAP3, C1QC, FRMD3, SP140, UBE2F, ADAMTS2, C1QB, TIMM10, RBCK1, DENND1A, TNFSF10, DHX58, DTX3L, CCDC32, TTC21A, BST2, ZC3HAV1, CNIH4, ACOT9, GSTK1, RAB8A, TDRD7, HMGCL, UBE2L6, GLRX, MARCO, NEURL3, TMEM62, SAMD9L, CCL5, FBXO6, DNAAF1, TREX1, SERPING1, TRIM5, AIM2, SAT2, CD274, HERC5, TRIM56, ANXA2R, PLA2G4C, SLC1A3, FBXO39, DENND2D, LAMP3, SLFN5, SHFL, TMEM268, HELZ2, FOLR2, NLN, C3, IFITM1, FAP, OAS3, GBP1, NUB1, LMO2, TYMP, UBQLNL, OAS2, RSPH9, LRRC3, TRIM21, ANKFY1, MOV10, CIMAP1B, HSD11B1, CCL19, PSMB9, PSME2, TRIM38, CR1L, FKBP15, PSMA4, TOR1B, CMPK2, GTF2B, HK1, PKD2L1, IFITM3, IFIT2, ANKS1A, MOB3C, RNF135, KARS1, CCDC194, SAP18, SLC8A2, SLC68A1, PML, SLAMF7, HELB, GBP6, CMTR1, IFI44L, GIMAP2, ZBP1, FANCA, CCM2L, P2RX4, GRIN3A, C14orf119, KPTN, SLC25A28, SLC2A5, APOL1, GBP4, STAT1, RNF213, LGALS9, FCN1, APOL6, TBX19, TAP1, BATF3, MR1, GPNMB, MICB, DRC4, ARID5A, AK4, BTN3A3, TRAFD1, IFIH1, STOM, RIPK1, NAPA, ANKRD22, NASP, STAT2, SPP1, SLC39A1, NT5C3A, LILRB2, GBP7, PCGF5, ZCCHC2, IL32, BAG1, SEPTIN4, STAU1, ETV7, CYBB, PSTPIP2, DYNLT1, LACTB, GBP3, MT1G, FAM222B, NCSTN, PTPN2, RTP4, MITD1, EDEM2, CGAS, APOBEC3A, NOAZFP, GCH1, SMCO4, TAP2, DDX60, CATSPER1, MIA3, GNLY, PHF11, SP140L, STX17, IFIT1, TASL, MAP2K6, OTOF, EXOSC9, NLRC5, BATF2, PUS3, TRIM26, IFNL1, CACNA1A, STARD8, DAPP1, MT2A, IFI35, SNX20, CXCL10, KIAA1958, C1QA, EXOC3L1, RNF19B, LY6E, IFIT3, PLTP, HERC6, HSH2D, TOR1A, EPSTI1, SNAPIN, ZFYVE26, HAMP, APOL2, OGFR, C17orf67, IFI44, ARHGEF11, PTGER2, SAMHD1, GIMAP1, ISG15, GTPBP2, GRAMD1B, XAF1, OAS1, MILR1, HEBP1, DNAJC1, RIGI, PSMB8, HSP90B1, TRIM6, EIF4G3, IFI6, AP2B1, SERPINB9, IRF7, NPC2, STOML1, CXCL13, OASL, ACTA2
Column: 41590_2019_347_MOESM3_ESM.xlsx-ENSG_IDs-m11_n

Genes (210): TRAPPC14, LSMEM2, HDAC7, FURIN, SIGLEC7, NLRX1, AGER, ACAP1, COQ8A, RIN3, BORCS8, KLC4, ATG4B, PPP1R9B, CABIN1, TST, EPHB6, DGAT1, WIPI2, TSLIG3C, RNF166, PLCB2, KCTD13, ARHGAP4, LY6G6C, C5AR2, PANX2, SPRYD3, CLDN9, SPACA6, MAPRE3, SLC35A2, ISYNA1, RPS6KB2, DNAL4, PABPN1L, RRP12, JOSD1, CUEDC1, UFD1, AP1M1, ANPEP, PSTPIP1, ITGAL, PHOSPHO1, RGS19, G6PD, PADI4, C11orf21, ABCA7, LIMD2, GRK2, ZNF692, LCAT, ARAP3, CMIP, NUDT16L1, DGKZ, RGS3, UNKL, DPEP2, WDR1, GDPD3, HOOK2, LDB1, C8orf58, PARVG, TIGD3, SPSB3, ISG20L2, PINK1, PAM16, BRICD5, CTDSP1, TRAPPC5, MARK2, SULT1A1, RAB3A, HAS1, PBXIP1, C1R, ARHGEF1, RER1, SELPLG, MED25, PDLIM2, INTS3, CCM2, SFXN5, RAPGEFL1, TBC1D10B, NFIC, ANKRD13D, UNC13D, CSK, KAT8, MADCAM1, UBTD1, ULK1, UBALD1, MFNG, ZNF394, FAM117A, FCHSD1, TUBA4A, KIAA2013, COL11A2, ZBTB7B, GPC2, VPS37B, MAP2K7, CIDEB, MEGF6, ARRB1, STIM1, STX10, P2RX1, AKAP17A, CNIH2, ANXA11, NSFL1C, TRIM39, ITGB2, UBE2J2, RNASET2, PARD6A, SLC9A1, TNRC18, TBC1D17, ARMC7, MCAT, WDR55, OPRL1, KATNB1, PSRC1, TYK2, KCTD2, TIMP2, ITPK1, PNPLA2, CLN6, TMEM86B, FAM193B, RASGRP2, ELMO1, SLC25A11, ADAP1, FUZ, PITPNC1, BAIAP3, NCLN, PYGM, CBX7, SCARF2, TANGO2, KCNK7, SEMA3B, TAFAZZIN, RCN3, VPS26B, FES, LRRC75A, ZER1, HNRNPUL1, FRAT2, ITGAM, LTB, ARHGAP1, TSC2, CBX4, EEPD1, HLX, EPOR, ACTN4, AKT1, BRAT1, AGPAT1, MAU2, DPEP3, PTOV1, SLC48A1, ATOSB, RNF123, STRN4, CORO1A, FOSB, RGS14, DPF2, ATP2A1, KCNQ1, SH3BP5L, FRMD8, C17orf107, TP53INP2, CRABP2, NHERF1, RXRB, S1PR4, SNORC, NUAK2, TRIOBP, TEPSIN, MROH6, MYH9, TMEM88, TBC1D10C, CALCOCO1, MAP3K14, DEF6, SESN2
Column: 41590_2019_347_MOESM3_ESM.xlsx-ENSG_IDs-m12_n

Genes (207): IGSF3, SEZ6L2, TUBB2A, CMTM8, GOLGA7B, SMAD1, SLC9A3, FZD8, LTBP1, HPDL, RNF43, AFAP1, MISP3, GNA11, PXDN, SLCO2A1, CYB5R2, DHRS11, ANKRD35, SCGB1A1, AMIGO1, TUSC3, HID1, CPAMD8, FAXC, TRPM4, SIX5, LAYN, ARHGAP29, SOX21, FGFBP1, GNAL, SLC4A4, GPR37L1, CXCL14, PCGF2, SCARA3, GPR161, TLE2, CYP2B6, NFATC4, LAMB2, ARHGEF26, DMTN, FCGBP, CALD1, SCD5, DMRTA2, LYPD6B, HMGB3, B4GALNT3, TNC, LAMA5, DIP2C, PER2, IGSF9, OBSL1, LIPT2, FAM171A1, MESP1, NOXA1, PLEKHG5, RAP1GAP, FRAS1, PTK7, MKRN2OS, PGF, TMEM238, LDHD, EHD2, LRP5, PON2, OPHN1, CAPN13, ANKRD36, LGR4, SCGB3A1, FST, SEMA4G, RNF183, LPIN3, PARVA, RASSF9, PLXDC1, ACER2, GLIS3, RAB15, RBBP8NL, SELENBP1, RGMA, CDR2L, FAAH2, MPV17L, ARHGAP42, KAZALD1, AMN, EDN2, ZNF823, WNT4, SYTL2, NOS2, CPE, CDC42EP5, MRAP2, ADAMTSL5, TFF1, NPDC1, APBA1, CFTR, OTUD3, CEP72, SHC2, MGST1, FERMT2, TMEM53, FOXN4, PARD3B, LIPG, PTGR1, PTPRM, MARK1, AFAP1L1, MSLN, TMEM139, SLC26A4, DEGS2, TNS4, FAT2, CDC42BPA, EPS8L3, TRIM45, MYRF, C4orf36, ARPIN, ARHGAP20, DOCK3, CFH, B3GNT6, SPDEF, FOXA3, PLEKHH1, AKR1C1, MAPK10, VSIG1, NLGN2, MID1, SERPINB10, SMCO2, TMEM125, PRSS16, UGT2A1, TEAD4, CMYA5, CCDC68, TMEM116, ST6GALNAC1, LRRC26, NAV2, P2RY1, NIPAL2, TMEM171, TOM1L1, DBNDD1, GSDMC, TBX6, PLXNB1, SLC6A20, TFPI2, RAB40B, ABCB11, CLCN2, CHDH, PDE4C, CABLES1, VIPR1, SLC2A12, STPG1, CAV1, TPPP, EYA4, ATL1, ULBP2, SEMA3A, SLC9A2, KANK3, TTC6, BMP7, PTPN21, TNS2, FBXL7, COX7A1, EPHA1, CYP4F11, CRIP2, CARD10, WTIP, KALRN, FKBP1B, ZNF286A, HYAL1, PRRX2, REEP6, MUC16, BCAM, MORC4, ZNF662, COL1A1
Column: 41590_2019_347_MOESM3_ESM.xlsx-ENSG_IDs-m13_n; 41590_2019_347_MOESM3_ESM.xlsx-Gene_symbols-m13_n

Genes (170): ARAF, LEMD2, LRWD1, FBXL18, GRK5, TUBGCP2, KATNIP, MBD1, SBF1, MINK1, CHRNE, ZGPAT, DNM2, MON1B, ZNF668, PI4KA, ZNF213, LIN37, COQ8B, CNOT3, TAOK2, ZNF335, TCAP, SNRNP70, NADSYN1, REXO1, DHX16, NDOR1, RANBP3, MED29, SRRM2, TRAPPC9, TBC1D25, PLD2, SPG7, PITPNM1, E2F4, SZT2, SMG5, AP2A1, CDH23, CDK16, TECPR1, ADCY4, UPF1, ZDHHC3, EXOC3, GALNS, ZNF646, AKT2, PHF8, LRCH4, ADAMTSL4, RNF40, RAVER1, ATXN7L3, GAA, TRAF3IP3, GLYR1, RBM10, ARID3B, MNT, LENG8, BICRA, SRCAP, PHRF1, MARK4, PLA2G6, KHNYN, FLII, DHX38, MZF1, KCND1, ABHD17A, GOLGA2, C18orf32, NDST1, CIRBP, BAP1, IFFO1, DXO, CHD3, CLASRP, SFSWAP, CDK5RAP3, F12, PPP6R2, SRPRA, GBF1, ACIN1, FAM219A, VPS16, ZNF687, BACC1, TMEM175, GON4L, U2AF2, NAPRT, TMCO6, STK35, CLSTN3, MTG2, CERS5, CHERP, DCAF15, KSR1, HGS, MAPK8IP3, NISCH, PI4KB, CUL9, TTLL3, PPP1R12C, SLC8B1, DENND1C, GBA2, ABHD16A, TCF25, PDE1B, ENKD1, FAM193A, ZNF384, LMBR1L, AKAP8L, AP3D1, SIN3B, CAMTA2, MYO9B, IKBKG, ADD1, CLPTM1, PCNX3, GGA3, ACAP3, SEC16A, DIDO1, RNF31, TRAPPC12, ITPKB, ZFYVE27, SLC12A4, STRIP1, ORAI2, RHOT2, COL7A1, TMEM259, MEPCE, CASP9, PRPF8, CIC, ARSA, MIB2, CLDN15, ANKRD11, CHKB, METTL22, SFI1, RIC8A, E4F1, ZBTB48, CHPF2, SUN2, POFUT2, EML3, USF1, USP19, MAN2B2, KLC1, POLM, SNAPC4
Column: 41590_2019_347_MOESM3_ESM.xlsx-ENSG_IDs-m14_n; 41590_2019_347_MOESM3_ESM.xlsx-Gene_symbols-m14_n

Genes (162): RRN3, TRIT1, PFDN4, NUDCD2, CFAP298, DNAJC2, ORC5, PIGU, FASTKD2, PDHB, TMEM106C, RGS1, SUPT16H, TOMM20, MRPS17, GEMIN2, TSEN15, NUP37, POP1, PDSS2, METTL2B, JCHAIN, CEP20, MRS2, NAP1L1, DNAJC9, SETMAR, HNRNPA1, MTPAP, ZWILCH, DCUN1D5, FAHD1, TSLIG3B, EIF2A, FAIM, ESF1, NUDT7, MRPL46, RIOK1, PCNA, ZNF480, TMEM126A, AFG3L2, SMIM10L1, RWDD1, SCP2, CCDC25, DCAF13, ABHD10, SLA2, VMA21, SNAPC3, NDC1, MRPL13, GTPBP4, PUM3, ELAC1, ZFAND1, POLR3F, POLR2D, NFU1, RAD51C, MRPS28, MIX23, PDCD2, UBE2N, SET, POGLUT1, EIF5B, GPN1, ARV1, ANAPC10, DIMT1, MIS18A, MRPS31, METTL5, PPIL1, CWC27, ARL2BP, ERMARD, GCFC2, CAAP1, WDR12, RBIS, PNO1, BZW2, XPA, TP53RK, GON7, LEO1, COX6C, MNAT1, MRPS33, HADH, NVL, COX11, NIF3L1, MPHOSPH10, OARD1, RIOK2, MRFAP1L1, MRPS23, PRIM2, PEX3, TRMT10C, TIMM21, MRPS14, SPMIP4, ST7, ATP5F1C, PRC1, HIBADH, THOC1, NSUN2, RRP15, CD96, ACYP1, EAF2, C17orf75, SMIM19, BCCIP, THUMPD2, ALG5, TRIAP1, VRK1, ELP4, BRIX1, LSM5, OSTC, CPOX, UTP3, MTRES1, PCCA, RABGGTB, PLRG1, LTV1, SMIM30, EEF1E1, SKA2, NOL11, UMPS, COMMD10, TDRD3, HTATSF1, CETN3, COPS4, ZFP64, RRM1, TGDS, MEAF6, GLO1, NCBP1, RPP38, TATDN1, TEFM, NDUFAF4, ASF1A, HAUS2, ETFA, MRPL30, WDR75, ELP3
Column: 41590_2019_347_MOESM3_ESM.xlsx-ENSG_IDs-m15_n; 41590_2019_347_MOESM3_ESM.xlsx-Gene_symbols-m15_n

Genes (140): MAML3, RAB37, NSD1, NRXN1, PLEKHG3, TUBA1A, EFCAB12, HERC1, DIAPH1, KCNH3, MAPK13, RAB3D, ASF1B, FOXO4, SOFU1, PHKA2, CYB5D1, SLCO3A1, SPEN, TIRAP, FRY, MAP3K15, PHF24, TADA2B, FBXL20, NHERF4, GDE1, MAP3K3, TSPEAR, ZZEF1, ACP3, TCF20, RBM33, SETD2, C10orf105, KMT2D, INPP4A, PPP1R12B, SCAP, PRKACA, XPC, LRRC4, UBN1, ARHGEF18, TRERF1, KANSL1, UBE4B, KDM3B, MLXIP, ZNF652, EXTL3, FRAT1, MYADM, ZNF746, JAML, DGCR2, SAP130, ZXDC, CASS4, CD93, NDRG3, PSD4, C1orf74, XYLT1, CAMK1D, PLXNA2, CNNM3, RAP1GAP2, WASF2, CTDSP2, ZNF341, FAM53B, AOC3, LYVE1, NHSL2, CAMK2G, SEMA4D, TMEM81, IGF1R, ABHD2, THBD, WDR37, GARIN1A, ABCC5, DGKG, SETD1B, ZNF592, VPS39, MARS1, JDP2, AVIL, IRAG2, SLC35E2B, DAAM2, ABAT, EZH1, CERS2, SIRPB2, CPSF7, CCN3, IQCN, BCORL1, AP3S2, CHI3L1, TNRC6B, ZNF552, STXBP5, CNTNAP3, FOS, PPM1F, MTFMT, PPEF1, KIAA0513, RELL1, CHD7, TMEM164, ZBTB47, NCOA6, KLHL18, ARID1A, RPGRIP1, TCTN1, MICAL2, DEF8, CFAP45, ISL2, MTURN, TRIM8, SYK, PHF2, ZNF66, PHF12, NACC2, NHLH1, BRD3, ZNF587B, EGR1, MARCHF8, WDFY2, DCAF8
Column: 41590_2019_347_MOESM3_ESM.xlsx-ENSG_IDs-m16_n

Paper: PMC6472965 (part 3 of 12)
